Source: Rummagene, which extracts columns of genes from supplementary tables. Genes are given as human symbols even where the study used another organism, and not in the table's order.

Genes (312): ACRV1, ACSBG2, ACTL7A, ACTL7B, ACTL9, ACTRT2, ADAD1, ADAD2, ADAM18, ADAM2, ADAM20, ADAM29, ADAM30, AKAP4, ANKRD20A1, ANKRD30BL, ANKRD62, ANKRD7, ASB17, ASZ1, BARHL2, BEND2, BOD1L2, BOLL, BPIFA3, BRDT, BTG4, C10orf120, C10orf53, C10orf62, C16orf82, C16orf90, C18orf63, C1orf146, C1orf185, C20orf141, C2orf78, C3orf22, C4orf17, C5orf47, C9orf153, C9orf57, CALR3, CATSPERT, CBLL2, CBY2, CCDC172, CCDC179, CCDC182, CCDC185, CCDC196, CCDC42, CCDC63, CCDC70, CCDC73, CCDC83, CCER1, CCT8L2, CETN1, CFAP92, CFAP97D1, CIMIP4, COX7B2, CPXCR1, CSNK2A2IP, CST8, CST9L, CT47B1, CT47C1, CTAGE1, CYLC1, CYLC2, DCAF4L2, DCAF8L2, DDI1, DDX4, DDX53, DEFB119, DEFB123, DKKL1, DMRTC2, DNAJB8, DPPA2, DUSP21, DYDC1, EFCAB5, EFCAB9, EPPIN, EQTN, ERICH6, ESX1, ETDB, EXD1, EZHIP, FAM170B, FAM186A, FAM187B, FAM217A, FAM236A, FAM24A, FAM47B, FAM9A, FANCD2OS, FBXO47, FKBP6, FMR1NB, FOXL3, FSCB, FSCN3, FTMT, GAGE2A, GARIN1B, GARIN2, GARIN3, GARIN4, GARIN5B, GARIN6, GGTLC2, GJA8, GK2, GOLGA6L2, GOT1L1, GSG1, H2AC1, H2AP, H2BC1, HDGFL1, HMGB4, IGBP1C, IL13, IL5, IQCF1, IQCF2, IQCF3, IQCF6, IQCM, IRGC, IZUMO2, IZUMO3, KASH5, KCNU1, KCNV2, KCTD19, KIF2B, KIF4B, LELP1, LOC122394732, LRRD1, LRTM3, LUZP4, LYPD4, LYZL1, LYZL2, LYZL4, LYZL6, MAGEA1, MAGEB1, MAGEB3, MAGEB4, MAGEC2, MBD3L1, MEIG1, MEIOB, MEIOC, MEIOSIN, MGAT4D, MORC1, MROH2B, MS4A5, NAA11, NACA2, NPAP1, NUP210L, NUTM1, ODF1, ODF4, OOSP2, OTUD6A, PAGE1, PAGE2, PAGE5, PAPOLB, PASD1, PDHA2, PGBDF, PGK2, PNMA6E, POM121L12, POM121L2, POTEC, PPP1R2C, PPP3R2, PPP4R3C, PRAME, PRDM9, PRKACG, PRM3, PRPS1L1, PRR30, PRSS37, PRSS54, PRSS55, PRSS58, RAD21L1, RBM46, RBMXL2, REC114, REDIC1, RGPD4, RHOXF2, RNF113B, RNF148, RNF151, RNF17, RTL9, SAXO1, SCP2D1, SEPTIN12, SEPTIN14, SHCBP1L, SIGLECL1, SLC25A2, SLC25A31, SLC25A52, SLCO6A1, SOHLH2, SPACA1, SPACA7, SPANXB1, SPANXD, SPANXN4, SPANXN5, SPATA16, SPATA19, SPATA22, SPATA3, SPATA31D1, SPATA31E1, SPATA31F1, SPATA31F3, SPATA31G1, SPEM1, SPEM2, SPEM3, SPMAP1, SPMIP3, SPMIP9, SPO11, SPPL2C, SPZ1, SSX3, STARD6, STK31, SUN3, SUN5, SYCP1, TBC1D21, TCP11, TEKTL1, TENT5D, TERB1, TEX13A, TEX19, TEX35, TEX36, TEX38, TEX44, TEX46, TEX47, TEX48, TEX50, TEX55, TFDP3, TGIF2LX, TGIF2LY, TMCO2, TMCO5A, TMEM202, TMEM225, TMEM247, TMEM270, TMPRSS12, TNP2, TOPAZ1, TPD52L3, TRIM42, TRIML1, TRPC5OS, TSBP1, TSGA13, TSPYL6, TUBA3C, TXNDC2, UBE2L5, UBE2U, UBQLN3, USP29, UTF1, VCX, VCX3A, VCX3B, WDR87, XKR3, ZC3H11D, ZCCHC13, ZNF475, ZNF560, ZNF722, ZNF729, ZNRF4, ZPBP, ZSWIM2
Column: 12915_2020_826_MOESM12_ESM.xlsx-Testis_Garcia-GeneID; 12915_2020_826_MOESM11_ESM.xlsx-Testis_Garcia-GeneID
Caption: do not have a reported mouse model (Additional file 10: Fig. S4B). Additional file **12**  Additional file 12: Table S9. Availability of a Mouse Model for Human Genes with a Mouse Ortholog. Genes are listed according to the tissue and/or cell that they were identified as reproductive tract-specific in

Genes (308): ACRV1, ACSBG2, ACTL7A, ACTL7B, ACTL9, ACTRT2, ADAD1, ADAD2, ADAM18, ADAM2, ADAM20, ADAM29, ADAM30, AKAP4, ANKRD20A1, ANKRD30BL, ANKRD62, ANKRD7, ASB17, ASZ1, BARHL2, BEND2, BOD1L2, BOLL, BPIFA3, BRDT, BTG4, C10orf120, C10orf53, C10orf62, C16orf82, C16orf90, C18orf63, C1orf146, C1orf185, C20orf141, C2orf78, C3orf22, C4orf17, C5orf47, C9orf153, C9orf57, CALR3, CATSPERT, CBLL2, CBY2, CCDC172, CCDC179, CCDC182, CCDC185, CCDC196, CCDC42, CCDC63, CCDC70, CCDC73, CCDC83, CCER1, CCT8L2, CETN1, CFAP92, CFAP97D1, CIMIP4, COX7B2, CPXCR1, CSNK2A2IP, CST8, CST9L, CT47B1, CTAGE1, CYLC1, CYLC2, DCAF4L2, DCAF8L2, DDI1, DDX4, DDX53, DEFB119, DEFB123, DKKL1, DMRTC2, DNAJB8, DPPA2, DUSP21, DYDC1, EFCAB5, EFCAB9, EPPIN, EQTN, ERICH6, ESX1, ETDB, EXD1, EZHIP, FAM170B, FAM186A, FAM187B, FAM217A, FAM236A, FAM24A, FAM47B, FAM9A, FANCD2OS, FBXO47, FKBP6, FMR1NB, FSCB, FSCN3, FTMT, GAGE2A, GARIN1B, GARIN2, GARIN3, GARIN4, GARIN5B, GARIN6, GGTLC2, GJA8, GK2, GOLGA6L2, GOT1L1, GSG1, H2AC1, H2AP, H2BC1, HDGFL1, HMGB4, IL13, IL5, IQCF1, IQCF2, IQCF3, IQCF6, IQCM, IRGC, IZUMO2, IZUMO3, KASH5, KCNU1, KCNV2, KCTD19, KIF2B, KIF4B, LELP1, LRRD1, LRTM3, LUZP4, LYPD4, LYZL1, LYZL2, LYZL4, LYZL6, MAGEA1, MAGEB1, MAGEB3, MAGEB4, MAGEC2, MBD3L1, MEIG1, MEIOB, MEIOC, MEIOSIN, MGAT4D, MORC1, MROH2B, MS4A5, NAA11, NACA2, NPAP1, NUP210L, NUTM1, ODF1, ODF4, OOSP2, OTUD6A, PAGE1, PAGE2, PAGE5, PAPOLB, PASD1, PDHA2, PGBDF, PGK2, PNMA6E, POM121L12, POM121L2, POTEC, PPP1R2C, PPP3R2, PPP4R3C, PRAME, PRDM9, PRKACG, PRM3, PRPS1L1, PRR30, PRSS37, PRSS54, PRSS55, PRSS58, RAD21L1, RBM46, RBMXL2, REC114, REDIC1, RGPD4, RHOXF2, RNF113B, RNF148, RNF151, RNF17, RTL9, SAXO1, SCP2D1, SEPTIN12, SEPTIN14, SEPTIN4, SHCBP1L, SIGLECL1, SLC25A2, SLC25A31, SLC25A52, SLCO6A1, SOHLH2, SPACA1, SPACA7, SPANXB1, SPANXD, SPANXN4, SPANXN5, SPATA16, SPATA19, SPATA22, SPATA3, SPATA31D1, SPATA31E1, SPATA31F1, SPATA31F3, SPATA31G1, SPATS1, SPEM1, SPEM2, SPEM3, SPMAP1, SPMIP3, SPMIP9, SPO11, SPPL2C, SPZ1, SSX3, STARD6, STK31, SUN3, SUN5, SYCP1, TBC1D21, TCP11, TEKTL1, TENT5D, TERB1, TEX13A, TEX19, TEX35, TEX36, TEX38, TEX44, TEX46, TEX47, TEX48, TEX50, TEX55, TFDP3, TGIF2LX, TGIF2LY, TMCO2, TMCO5A, TMEM202, TMEM225, TMEM247, TMEM270, TMPRSS12, TNP2, TOPAZ1, TPD52L3, TRIM42, TRIML1, TRPC5OS, TSBP1, TSGA13, TSPYL6, TUBA3C, TXNDC2, UBE2L5, UBE2U, UBQLN3, USP29, UTF1, VCX, VCX3A, VCX3B, WDR87, XKR3, ZC3H11D, ZCCHC13, ZNF560, ZNF729, ZNRF4, ZPBP, ZSWIM2
Column: 12915_2020_826_MOESM12_ESM.xlsx-Testis_Garcia-GeneSymbol; 12915_2020_826_MOESM11_ESM.xlsx-Testis_Garcia-GeneSymbol

Genes (367): ACRV1, ACSBG2, ACTL7A, ACTL7B, ACTL8, ACTL9, ACTRT1, ACTRT2, ADAD1, ADAD2, ADAM18, ADAM2, ADAM20, ADAM29, ADAM30, AKAP4, ANHX, ANKRD30BL, ANKRD60, ANKRD7, ASB17, ASZ1, BARHL2, BEND2, BOD1L2, BOLL, BPIFA3, BRDT, BTG4, C10orf120, C10orf53, C10orf62, C16orf82, C16orf90, C16orf95, C18orf63, C1orf146, C1orf167, C1orf185, C20orf141, C20orf173, C2orf78, C3orf22, C4orf17, C4orf51, C5orf47, C9orf153, C9orf57, CALR3, CATSPER4, CATSPERT, CBLL2, CBY2, CCDC172, CCDC179, CCDC182, CCDC185, CCDC196, CCDC197, CCDC27, CCDC42, CCDC63, CCDC70, CCDC73, CCDC83, CCER1, CCT8L2, CDRT15L2, CETN1, CFAP92, CFAP97D1, CIMIP4, CNBD1, CNBD2, COX7B2, CPA5, CPXCR1, CSNK2A2IP, CST8, CST9L, CT45A10, CT47B1, CT47C1, CTAGE1, CYLC1, CYLC2, DCAF4L2, DCAF8L2, DDI1, DDX4, DDX53, DEFB119, DEFB123, DKKL1, DMRTC2, DNAJB8, DPEP2NB, DPPA2, DRC11L, DUSP21, DYDC1, EBLN1, EFCAB5, EFCAB9, EPPIN, EPPIN-WFDC6, EQTN, ERICH6, ESX1, ETDB, EXD1, EZHIP, FAM170B, FAM186A, FAM187B, FAM217A, FAM236A, FAM24A, FAM47B, FAM47C, FAM9A, FANCD2OS, FBXO24, FBXO47, FKBP6, FMR1NB, FOXL3, FOXN4, FOXR1, FOXR2, FSCB, FSCN3, FTHL17, FTMT, GAGE2A, GALNTL5, GARIN1B, GARIN2, GARIN3, GARIN4, GARIN5B, GARIN6, GJA8, GK2, GOLGA6L2, GOT1L1, GSC2, GSG1, GSTT4, H2AC1, H2AP, H2BC1, HDGFL1, HMGB4, IGBP1C, IL13, IL5, IQCF1, IQCF2, IQCF3, IQCF6, IRGC, IZUMO2, IZUMO3, KASH5, KCNU1, KCNV2, KCTD19, KIF2B, KIF4B, LELP1, LIN28B, LOC101059915, LOC122394732, LRIT1, LRRC74A, LRRD1, LRTM3, LUZP4, LYPD4, LYZL1, LYZL2, LYZL4, LYZL6, MAGEA1, MAGEA3, MAGEA4, MAGEA6, MAGEB1, MAGEB10, MAGEB3, MAGEB4, MAGEB6, MAGEC2, MBD3L1, MEIG1, MEIOB, MEIOC, MEIOSIN, MGAT4D, MORC1, MROH2B, MS4A5, NAA11, NACA2, NANOS2, NPAP1, NUP210L, NUTM1, OBP2B, ODF1, ODF4, OOSP2, OPN5, OTUD6A, P3R3URF, PAGE1, PAGE2, PAGE3, PAGE5, PAPOLB, PASD1, PDHA2, PGBDF, PGK2, PLSCR2, PNMA6E, POM121L12, POM121L2, PPP1R2C, PPP3R2, PPP4R3C, PRAME, PRDM9, PRKACG, PRM3, PRPS1L1, PRR30, PRSS37, PRSS38, PRSS54, PRSS55, PRSS58, RAD21L1, RBM46, RBMXL2, RBMXL3, REC114, REDIC1, RGPD4, RHOXF2, RNF113B, RNF148, RNF151, RNF17, RTL9, SAGE1, SAXO1, SCP2D1, SEPTIN12, SEPTIN14, SHCBP1L, SIGLECL1, SLC22A14, SLC25A2, SLC25A31, SLC25A52, SLC36A3, SLCO6A1, SMIM23, SMIM36, SOHLH2, SPACA1, SPACA7, SPAM1, SPANXB1, SPANXC, SPANXD, SPANXN4, SPANXN5, SPATA16, SPATA19, SPATA22, SPATA3, SPATA31D1, SPATA31E1, SPATA31F1, SPATA31F3, SPATA31G1, SPDYE4, SPEM1, SPEM2, SPEM3, SPMAP1, SPMIP3, SPMIP9, SPO11, SPPL2C, SPZ1, SSX3, STARD6, STK31, SUN3, SUN5, SYCP1, TBC1D21, TBC1D28, TCP11, TDRD15, TEKTL1, TENT5D, TERB1, TEX13A, TEX19, TEX35, TEX36, TEX38, TEX44, TEX46, TEX47, TEX48, TEX50, TEX51, TEX55, TFDP3, TGIF2LX, TGIF2LY, TMCO2, TMCO5A, TMEM202, TMEM225, TMEM247, TMEM270, TMEM95, TMPRSS12, TNP2, TOPAZ1, TPD52L3, TRIM42, TRIML1, TRPC5OS, TSBP1, TSGA13, TSPYL6, TUBA3C, TXNDC2, TXNDC8, UBE2L5, UBE2U, UBQLN3, USP29, VCX, VCX2, VCX3A, VCX3B, WDR87, WFDC3, XKR3, ZC3H11D, ZCCHC13, ZNF475, ZNF560, ZNF722, ZNF729, ZNRF4, ZPBP, ZSWIM2
Column: 12915_2020_826_MOESM12_ESM.xlsx-testis-GeneID; 12915_2020_826_MOESM11_ESM.xlsx-testis-GeneID

Genes (360): ACRV1, ACSBG2, ACTL7A, ACTL7B, ACTL8, ACTL9, ACTRT1, ACTRT2, ADAD1, ADAD2, ADAM18, ADAM2, ADAM20, ADAM29, ADAM30, AKAP4, ANHX, ANKRD30BL, ANKRD60, ANKRD7, ASB17, ASZ1, BARHL2, BEND2, BOD1L2, BOLL, BPIFA3, BRDT, BTG4, C10orf120, C10orf53, C10orf62, C16orf82, C16orf90, C16orf95, C18orf63, C1orf146, C1orf167, C1orf185, C20orf141, C20orf173, C2orf78, C3orf22, C4orf17, C4orf51, C5orf47, C9orf153, C9orf57, CALR3, CATSPER4, CATSPERT, CBLL2, CBY2, CCDC172, CCDC179, CCDC182, CCDC185, CCDC196, CCDC197, CCDC27, CCDC42, CCDC63, CCDC70, CCDC73, CCDC83, CCER1, CCT8L2, CDRT15L2, CETN1, CFAP92, CFAP97D1, CIMIP4, CNBD1, CNBD2, COX7B2, CPA5, CPXCR1, CSNK2A2IP, CST8, CST9L, CT45A10, CT47B1, CTAGE1, CYLC1, CYLC2, DCAF4L2, DCAF8L2, DDI1, DDX4, DDX53, DEFB119, DEFB123, DKKL1, DMRTC2, DNAJB8, DPPA2, DRC11L, DUSP21, DYDC1, EBLN1, EFCAB5, EFCAB9, EPPIN, EPPIN-WFDC6, EQTN, ERICH6, ESX1, ETDB, EXD1, EZHIP, FAM170B, FAM186A, FAM187B, FAM217A, FAM236A, FAM24A, FAM47B, FAM47C, FAM9A, FANCD2OS, FBXO24, FBXO47, FKBP6, FMR1NB, FOXN4, FOXR1, FOXR2, FSCB, FSCN3, FTHL17, FTMT, GAGE2A, GALNTL5, GARIN1B, GARIN2, GARIN3, GARIN4, GARIN5B, GARIN6, GJA8, GK2, GOLGA6L2, GOT1L1, GSC2, GSG1, GSTT4, H2AC1, H2AP, H2BC1, HDGFL1, HMGB4, IL13, IL5, IQCF1, IQCF2, IQCF3, IQCF6, IRGC, IZUMO2, IZUMO3, KASH5, KCNU1, KCNV2, KCTD19, KIF2B, KIF4B, LELP1, LIN28B, LRIT1, LRRC74A, LRRD1, LRTM3, LUZP4, LYPD4, LYZL1, LYZL2, LYZL4, LYZL6, MAGEA1, MAGEA3, MAGEA4, MAGEA6, MAGEB1, MAGEB10, MAGEB3, MAGEB4, MAGEB6, MAGEC2, MBD3L1, MEIG1, MEIOB, MEIOC, MEIOSIN, MGAT4D, MORC1, MROH2B, MS4A5, NAA11, NACA2, NANOS2, NPAP1, NUP210L, NUTM1, OBP2B, ODF1, ODF4, OOSP2, OPN5, OTUD6A, PAGE1, PAGE2, PAGE3, PAGE5, PAPOLB, PASD1, PDHA2, PGBDF, PGK2, PLSCR2, PNMA6E, POM121L12, POM121L2, PPP1R2C, PPP3R2, PPP4R3C, PRAME, PRDM9, PRKACG, PRM3, PRPS1L1, PRR30, PRSS37, PRSS38, PRSS54, PRSS55, PRSS58, RAD21L1, RBM46, RBMXL2, RBMXL3, REC114, REDIC1, RGPD4, RHOXF2, RNF113B, RNF148, RNF151, RNF17, RTL9, SAGE1, SAXO1, SCP2D1, SEPTIN12, SEPTIN14, SEPTIN4, SHCBP1L, SIGLECL1, SLC22A14, SLC25A2, SLC25A31, SLC25A52, SLC36A3, SLCO6A1, SMIM23, SMIM36, SOHLH2, SPACA1, SPACA7, SPAM1, SPANXB1, SPANXC, SPANXD, SPANXN4, SPANXN5, SPATA16, SPATA19, SPATA22, SPATA3, SPATA31D1, SPATA31E1, SPATA31F1, SPATA31F3, SPATA31G1, SPATS1, SPDYE4, SPEM1, SPEM2, SPEM3, SPMAP1, SPMIP3, SPMIP9, SPO11, SPPL2C, SPZ1, SSX3, STARD6, STK31, SUN3, SUN5, SYCP1, TBC1D21, TBC1D28, TCP11, TDRD15, TEKTL1, TENT5D, TERB1, TEX13A, TEX19, TEX35, TEX36, TEX38, TEX44, TEX46, TEX47, TEX48, TEX50, TEX51, TEX55, TFDP3, TGIF2LX, TGIF2LY, TMCO2, TMCO5A, TMEM202, TMEM225, TMEM247, TMEM270, TMEM95, TMPRSS12, TNP2, TOPAZ1, TPD52L3, TRIM42, TRIML1, TRPC5OS, TSBP1, TSGA13, TSPYL6, TUBA3C, TXNDC2, TXNDC8, UBE2L5, UBE2U, UBQLN3, USP29, VCX, VCX2, VCX3A, VCX3B, WDR87, WFDC3, XKR3, ZC3H11D, ZCCHC13, ZNF560, ZNF729, ZNRF4, ZPBP, ZSWIM2
Column: 12915_2020_826_MOESM12_ESM.xlsx-testis-GeneSymbol; 12915_2020_826_MOESM11_ESM.xlsx-testis-GeneSymbol

Genes (373): ACRV1, ACSBG2, ACTL7A, ACTL7B, ACTL8, ACTL9, ACTRT2, ADAD1, ADAD2, ADAM18, ADAM2, ADAM20, ADAM30, AKAP4, ANHX, ANKRD62, ANKRD7, ASB17, ASZ1, ATXN3L, BARHL2, BEND2, BOD1L2, BOLL, BPIFA3, BRDT, BRS3, BTBD18, BTG4, C10orf120, C10orf62, C13orf42, C16orf82, C16orf90, C16orf95, C18orf63, C1orf146, C1orf167, C20orf141, C2orf78, C3orf22, C4orf51, C5orf47, C7orf33, C9orf57, CALR3, CATSPERT, CBY2, CCDC166, CCDC172, CCDC175, CCDC179, CCDC182, CCDC185, CCDC27, CCDC42, CCDC63, CCDC70, CCDC73, CCDC83, CCER1, CCNB3, CCT8L2, CDC20B, CDKL4, CETN1, CFAP92, CFAP97D1, CIMIP4, CNBD1, CNBD2, COX7B2, CPHXL, CRYGC, CST8, CST9L, CT45A10, CT47B1, CT47C1, CT55, CYLC1, DCAF4L2, DCAF8L1, DCAF8L2, DDI1, DDX4, DDX53, DEFB119, DEFB123, DKKL1, DMRTC2, DNAJB8, DNLZ, DPPA2, DRC11L, DYDC1, EFCAB5, EFCAB9, EPPIN, EPPIN-WFDC6, EQTN, ERICH6, ESX1, EXD1, EZHIP, FAM187B, FAM217A, FAM24A, FBXO47, FER1L5, FIGLA, FKBP6, FMR1NB, FOXI3, FOXL3, FOXN4, FOXR1, FOXR2, FSCB, FSCN3, FTHL17, FTMT, GAGE1, GAGE12H, GAGE12J, GAGE2A, GARIN1B, GARIN3, GARIN6, GDPD4, GJA8, GK2, GPR156, GSC2, H1-1, H2AC1, H2AC7, H2AP, H2BC1, H3-4, HDGFL1, HMGB4, IGBP1C, IL13, IQCF1, IQCF2, IQCF6, IQCM, IRGC, ISM2, IZUMO2, KASH5, KCNU1, KCNV2, KCTD19, KIF2B, KIF4B, KLF18, KRT25, KRT26, KRTAP20-4, LELP1, LIN28B, LMNTD1, LOC100288966, LOC101059915, LOC122394732, LRIT1, LRTM3, LUZP4, LYPD4, LYZL1, LYZL2, LYZL4, LYZL6, MAGEA1, MAGEA10, MAGEA11, MAGEA12, MAGEA3, MAGEA4, MAGEA6, MAGEB1, MAGEB10, MAGEB16, MAGEB3, MAGEB4, MAGEB6, MAGEC2, MEIOB, MEIOC, MEIOSIN, MGAT4D, MORC1, MROH2B, MS4A5, NAA11, NACA2, NANOS2, NKX2-4, NPAP1, NUP210L, NUTM1, ODF1, ODF4, OOSP2, OR10A4, OR13G1, OR14A2, OR14K1, OR2D2, OR2D3, OR3A1, OR3A2, OR52E4, OR52E5, OR9A2, OTUD6A, P3R3URF, PAGE1, PAGE2, PAGE3, PAGE5, PAPOLB, PASD1, PDHA2, PGBDF, PGK2, PKD2L2, PNMA6E, POM121L12, POM121L2, POTEC, POTEE, POTEF, POU5F2, PPP1R2C, PPP3R2, PPP4R3C, PRAME, PRDM14, PRDM9, PRKACG, PRM3, PRPS1L1, PRR23A, PRR23E, PRR30, PRSS37, PRSS38, PRSS48, PXT1, RAD21L1, RBM46, RBMXL2, RBMXL3, REC114, REDIC1, RFPL3, RFPL4B, RHOXF2, RNF113B, RNF148, RNF151, RNF17, RPA4, RTL9, SAGE1, SAXO1, SCP2D1, SEPTIN12, SEPTIN14, SHCBP1L, SIGLECL1, SLC25A2, SLC25A31, SLC25A52, SLCO6A1, SOHLH2, SPACA1, SPACA7, SPANXB1, SPANXN5, SPATA16, SPATA19, SPATA22, SPATA31D1, SPATA31E1, SPATA31F1, SPATA31F3, SPEM1, SPEM2, SPMAP1, SPMIP9, SPO11, SPPL2C, SPZ1, SSU72L6, SSX3, STARD6, STK31, SYCP1, TAF1L, TAS1R1, TAS2R30, TAS2R46, TAS2R50, TBC1D21, TCP11, TDRD15, TEDDM1, TEKTL1, TENT5D, TERB1, TEX13B, TEX13C, TEX13D, TEX19, TEX36, TEX38, TEX44, TEX46, TEX47, TEX50, TEX55, TFDP3, TGIF2LX, TLE7, TMCO2, TMCO5A, TMEM202, TMEM225, TMEM247, TMEM270, TMPRSS12, TOPAZ1, TPD52L3, TPTE2, TRIM42, TRIML1, TRIML2, TRPC5OS, TSPYL6, TUBA3C, UBE2L5, UBE2U, UBQLN3, USP26, USP29, UTF1, VCX2, VCX3A, VCX3B, WDR87, WFDC3, XAGE5, XKR3, ZC3H11D, ZCCHC13, ZIM2, ZIM3, ZNF534, ZNF560, ZNF593, ZNF648, ZNF716, ZNF722, ZNF729, ZNF99, ZNRF4, ZPBP, ZSCAN5B, ZSWIM2
Column: 12915_2020_826_MOESM12_ESM.xlsx-spermatogonial_SC__SSEA4-GeneID; 12915_2020_826_MOESM11_ESM.xlsx-spermatogonial_SC__SSEA4-GeneID

Genes (366): ACRV1, ACSBG2, ACTL7A, ACTL7B, ACTL8, ACTL9, ACTRT2, ADAD1, ADAD2, ADAM18, ADAM2, ADAM20, ADAM30, AKAP4, ANHX, ANKRD62, ANKRD7, ASB17, ASZ1, ATXN3L, BARHL2, BEND2, BOD1L2, BOLL, BPIFA3, BRDT, BRS3, BTBD18, BTG4, C10orf120, C10orf62, C13orf42, C16orf82, C16orf90, C16orf95, C18orf63, C1orf146, C1orf167, C20orf141, C2orf78, C3orf22, C4orf51, C5orf47, C7orf33, C9orf57, CALR3, CATSPERT, CBY2, CCDC166, CCDC172, CCDC175, CCDC179, CCDC182, CCDC185, CCDC27, CCDC42, CCDC63, CCDC70, CCDC73, CCDC83, CCER1, CCNB3, CCT8L2, CDC20B, CDKL4, CETN1, CFAP92, CFAP97D1, CIMIP4, CNBD1, CNBD2, COX7B2, CPHXL, CRYGC, CST8, CST9L, CT45A10, CT47B1, CT55, CYLC1, DCAF4L2, DCAF8L1, DCAF8L2, DDI1, DDX4, DDX53, DEFB119, DEFB123, DKKL1, DMRTC2, DNAJB8, DNLZ, DPPA2, DRC11L, DYDC1, EFCAB5, EFCAB9, EPPIN, EPPIN-WFDC6, EQTN, ERICH6, ESX1, EXD1, EZHIP, FAM187B, FAM217A, FAM24A, FBXO47, FER1L5, FIGLA, FKBP6, FMR1NB, FOXI3, FOXN4, FOXR1, FOXR2, FSCB, FSCN3, FTHL17, FTMT, GAGE1, GAGE12H, GAGE12J, GAGE2A, GARIN1B, GARIN3, GARIN6, GDPD4, GJA8, GK2, GPR156, GSC2, H1-1, H2AC1, H2AC7, H2AP, H2BC1, H3-4, HDGFL1, HMGB4, IL13, IQCF1, IQCF2, IQCF6, IQCM, IRGC, ISM2, IZUMO2, KASH5, KCNU1, KCNV2, KCTD19, KIF2B, KIF4B, KLF18, KRT25, KRT26, KRTAP20-4, LELP1, LIN28B, LMNTD1, LRIT1, LRTM3, LUZP4, LYPD4, LYZL1, LYZL2, LYZL4, LYZL6, MAGEA1, MAGEA10, MAGEA11, MAGEA12, MAGEA3, MAGEA4, MAGEA6, MAGEB1, MAGEB10, MAGEB16, MAGEB3, MAGEB4, MAGEB6, MAGEC2, MEIOB, MEIOC, MEIOSIN, MGAT4D, MORC1, MROH2B, MS4A5, NAA11, NACA2, NANOS2, NKX2-4, NPAP1, NUP210L, NUTM1, ODF1, ODF4, OOSP2, OR10A4, OR13G1, OR14A2, OR14K1, OR2D2, OR2D3, OR3A1, OR3A2, OR52E4, OR52E5, OR9A2, OTUD6A, PAGE1, PAGE2, PAGE3, PAGE5, PAPOLB, PASD1, PDHA2, PGBDF, PGK2, PKD2L2, PNMA6E, POM121L12, POM121L2, POTEC, POTEE, POTEF, POU5F2, PPP1R2C, PPP3R2, PPP4R3C, PRAME, PRDM14, PRDM9, PRKACG, PRM3, PRPS1L1, PRR23A, PRR23E, PRR30, PRSS37, PRSS38, PRSS48, PXT1, RAD21L1, RBM46, RBMXL2, RBMXL3, REC114, REDIC1, RFPL3, RFPL4B, RHOXF2, RNF113B, RNF148, RNF151, RNF17, RPA4, RTL9, SAGE1, SAXO1, SCP2D1, SEPTIN12, SEPTIN14, SHCBP1L, SIGLECL1, SLC25A2, SLC25A31, SLC25A52, SLCO6A1, SOHLH2, SPACA1, SPACA7, SPANXB1, SPANXN5, SPATA16, SPATA19, SPATA22, SPATA31D1, SPATA31E1, SPATA31F1, SPATA31F3, SPATS1, SPEM1, SPEM2, SPMAP1, SPMIP9, SPO11, SPPL2C, SPZ1, SSU72L6, SSX3, STARD6, STK31, SYCP1, TAF1L, TAS1R1, TAS2R30, TAS2R46, TAS2R50, TBC1D21, TCP11, TDRD15, TEDDM1, TEKTL1, TENT5D, TERB1, TEX13B, TEX13C, TEX13D, TEX19, TEX36, TEX38, TEX44, TEX46, TEX47, TEX50, TEX55, TFDP3, TGIF2LX, TLE7, TMCO2, TMCO5A, TMEM202, TMEM225, TMEM247, TMEM270, TMPRSS12, TOPAZ1, TPD52L3, TPTE2, TRIM42, TRIML1, TRIML2, TRPC5OS, TSPYL6, TUBA3C, UBE2L5, UBE2U, UBQLN3, USP26, USP29, UTF1, VCX2, VCX3A, VCX3B, WDR87, WFDC3, XAGE5, XKR3, ZC3H11D, ZCCHC13, ZIM2, ZIM3, ZNF534, ZNF560, ZNF593, ZNF648, ZNF716, ZNF729, ZNF99, ZNRF4, ZPBP, ZSCAN5B, ZSWIM2
Column: 12915_2020_826_MOESM12_ESM.xlsx-spermatogonial_SC__SSEA4-GeneSymbol; 12915_2020_826_MOESM11_ESM.xlsx-spermatogonial_SC__SSEA4-GeneSymbol

Genes (310): ACSBG2, ACTL7A, ACTL7B, ACTL8, ACTL9, ACTRT2, ADAD1, ADAM18, ADAM2, ADAM20, ADAM29, ADAM30, AKAP4, ANKRD62, ANKRD7, ASB17, ASZ1, ATXN3L, BEND2, BOD1L2, BOLL, BPIFA3, BRDT, BTBD18, BTG4, C10orf120, C10orf62, C16orf82, C18orf63, C1orf141, C1orf146, C1orf185, C20orf141, C2orf78, C3orf22, C4orf17, C4orf51, C5orf47, C7orf33, C9orf153, C9orf57, CALR3, CATSPERT, CBLL2, CBY2, CCDC172, CCDC175, CCDC179, CCDC182, CCDC185, CCDC196, CCDC42, CCDC70, CCDC73, CCDC83, CCER1, CCNB3, CDC20B, CETN1, CFAP92, CFAP97D1, COX7B2, CSNK2A2IP, CST8, CST9L, CT45A10, CT47C1, CTAGE1, CTCFL, CYLC1, CYLC2, DCAF4L2, DCAF8L1, DCAF8L2, DDI1, DDX4, DDX53, DEFB119, DEFB123, DKKL1, DNAJB8, DPPA2, DYDC1, EFCAB5, EFCAB9, EPPIN, EPPIN-WFDC6, EQTN, ERICH6, ESX1, EXD1, FAM187B, FAM217A, FAM24A, FAM9A, FANCD2OS, FBXO47, FKBP6, FMR1NB, FOXR1, FOXR2, FSCB, FSCN3, FSHR, FTMT, GAGE2A, GARIN1B, GARIN2, GARIN3, GARIN4, GARIN6, GDPD4, GJA8, GK2, GOLGA6L2, GSG1, H1-1, H2AC1, H2AP, H2BC1, H3-4, HDGFL1, HMGB4, IGBP1C, IQCF1, IQCF2, IQCF3, IQCF6, IQCM, IRGC, IZUMO3, KASH5, KCNV2, KCTD19, KIF2B, KIF4B, KRTAP20-4, LELP1, LIN28B, LMNTD1, LOC122394732, LRRD1, LRTM3, LUZP4, LYPD4, LYZL1, LYZL2, LYZL6, MAGEA1, MAGEB1, MAGEB10, MAGEB4, MAGEC2, MBD3L1, MEIOB, MEIOC, MEIOSIN, MGAT4D, MORC1, MROH2B, MS4A5, NAA11, NACA2, NPAP1, NUP210L, ODF1, ODF4, OOSP2, OR10G6, OR10S1, OR14A2, OR1C1, OR2D3, OR52E5, OR6M1, OR6X1, OR8D4, OTUD6A, P3R3URF, PAGE1, PAGE2, PAGE5, PAPOLB, PASD1, PCDHGA8, PDHA2, PGBDF, PGK2, PKD2L2, POM121L12, POM121L2, POTEC, POTEE, POTEF, POU5F2, PPP1R2C, PPP3R2, PPP4R3C, PRAME, PRDM9, PRKACG, PRM3, PRPS1L1, PRR30, PRSS37, PRSS48, PRSS58, PXT1, RAD21L1, RBM46, RBMXL2, REC114, REDIC1, RNF113B, RNF148, RNF17, RPA4, RTL9, SAGE1, SAXO1, SCP2D1, SEPTIN12, SEPTIN14, SHCBP1L, SIGLECL1, SLC25A2, SLC25A31, SLC25A52, SLCO6A1, SOHLH2, SPACA1, SPACA7, SPANXB1, SPANXC, SPANXN2, SPANXN4, SPATA16, SPATA19, SPATA22, SPATA3, SPATA31D1, SPATA31E1, SPATA31F1, SPATA31F3, SPEM1, SPEM2, SPEM3, SPMIP3, SPMIP9, SPPL2C, SPZ1, SSX2, SSX3, SSX4B, STARD6, STK31, SYCP1, TAF1L, TAS2R13, TAS2R30, TBC1D21, TCP11, TDRD15, TENT5D, TERB1, TEX19, TEX35, TEX36, TEX38, TEX44, TEX46, TEX47, TEX48, TEX50, TEX55, TFDP3, TMCO2, TMCO5A, TMEM202, TMEM225, TMEM270, TNP2, TOPAZ1, TPD52L3, TPTE2, TRIM42, TRIML1, TRPC5OS, TSBP1, TSPY10, TSPYL6, TUBA3C, TXNDC2, TXNDC8, UBE2L5, UBE2U, UBQLN3, WDR87, XKR3, ZC3H11D, ZCCHC13, ZNF475, ZNF560, ZNF716, ZNF722, ZNF729, ZNF99, ZNRF4, ZPBP, ZSWIM2
Column: 12915_2020_826_MOESM12_ESM.xlsx-spermatogonial__SC__KIT-GeneID; 12915_2020_826_MOESM11_ESM.xlsx-spermatogonial__SC__KIT-GeneID

Genes (306): ACSBG2, ACTL7A, ACTL7B, ACTL8, ACTL9, ACTRT2, ADAD1, ADAM18, ADAM2, ADAM20, ADAM29, ADAM30, AKAP4, ANKRD62, ANKRD7, ASB17, ASZ1, ATXN3L, BEND2, BOD1L2, BOLL, BPIFA3, BRDT, BTBD18, BTG4, C10orf120, C10orf62, C16orf82, C18orf63, C1orf141, C1orf146, C1orf185, C20orf141, C2orf78, C3orf22, C4orf17, C4orf51, C5orf47, C7orf33, C9orf153, C9orf57, CALR3, CATSPERT, CBLL2, CBY2, CCDC172, CCDC175, CCDC179, CCDC182, CCDC185, CCDC196, CCDC42, CCDC70, CCDC73, CCDC83, CCER1, CCNB3, CDC20B, CETN1, CFAP92, CFAP97D1, COX7B2, CSNK2A2IP, CST8, CST9L, CT45A10, CTAGE1, CTCFL, CYLC1, CYLC2, DCAF4L2, DCAF8L1, DCAF8L2, DDI1, DDX4, DDX53, DEFB119, DEFB123, DKKL1, DNAJB8, DPPA2, DYDC1, EFCAB5, EFCAB9, EPPIN, EPPIN-WFDC6, EQTN, ERICH6, ESX1, EXD1, FAM187B, FAM217A, FAM24A, FAM9A, FANCD2OS, FBXO47, FKBP6, FMR1NB, FOXR1, FOXR2, FSCB, FSCN3, FSHR, FTMT, GAGE2A, GARIN1B, GARIN2, GARIN3, GARIN4, GARIN6, GDPD4, GJA8, GK2, GOLGA6L2, GSG1, H1-1, H2AC1, H2AP, H2BC1, H3-4, HDGFL1, HMGB4, IQCF1, IQCF2, IQCF3, IQCF6, IQCM, IRGC, IZUMO3, KASH5, KCNV2, KCTD19, KIF2B, KIF4B, KRTAP20-4, LELP1, LIN28B, LMNTD1, LRRD1, LRTM3, LUZP4, LYPD4, LYZL1, LYZL2, LYZL6, MAGEA1, MAGEB1, MAGEB10, MAGEB4, MAGEC2, MBD3L1, MEIOB, MEIOC, MEIOSIN, MGAT4D, MORC1, MROH2B, MS4A5, NAA11, NACA2, NPAP1, NUP210L, ODF1, ODF4, OOSP2, OR10G6, OR10S1, OR14A2, OR1C1, OR2D3, OR52E5, OR6M1, OR6X1, OR8D4, OTUD6A, PAGE1, PAGE2, PAGE5, PAPOLB, PASD1, PCDHGA8, PDHA2, PGBDF, PGK2, PKD2L2, POM121L12, POM121L2, POTEC, POTEE, POTEF, POU5F2, PPP1R2C, PPP3R2, PPP4R3C, PRAME, PRDM9, PRKACG, PRM3, PRPS1L1, PRR30, PRSS37, PRSS48, PRSS58, PXT1, RAD21L1, RBM46, RBMXL2, REC114, REDIC1, RNF113B, RNF148, RNF17, RPA4, RTL9, SAGE1, SAXO1, SCP2D1, SEPTIN12, SEPTIN14, SEPTIN4, SHCBP1L, SIGLECL1, SLC25A2, SLC25A31, SLC25A52, SLCO6A1, SOHLH2, SPACA1, SPACA7, SPANXB1, SPANXC, SPANXN2, SPANXN4, SPATA16, SPATA19, SPATA22, SPATA3, SPATA31D1, SPATA31E1, SPATA31F1, SPATA31F3, SPATS1, SPEM1, SPEM2, SPEM3, SPMIP3, SPMIP9, SPPL2C, SPZ1, SSX2, SSX3, SSX4B, STARD6, STK31, SYCP1, TAF1L, TAS2R13, TAS2R30, TBC1D21, TCP11, TDRD15, TENT5D, TERB1, TEX19, TEX35, TEX36, TEX38, TEX44, TEX46, TEX47, TEX48, TEX50, TEX55, TFDP3, TMCO2, TMCO5A, TMEM202, TMEM225, TMEM270, TNP2, TOPAZ1, TPD52L3, TPTE2, TRIM42, TRIML1, TRPC5OS, TSBP1, TSPY10, TSPYL6, TUBA3C, TXNDC2, TXNDC8, UBE2L5, UBE2U, UBQLN3, WDR87, XKR3, ZC3H11D, ZCCHC13, ZNF560, ZNF716, ZNF729, ZNF99, ZNRF4, ZPBP, ZSWIM2
Column: 12915_2020_826_MOESM12_ESM.xlsx-spermatogonial__SC__KIT-GeneSymbol; 12915_2020_826_MOESM11_ESM.xlsx-spermatogonial__SC__KIT-GeneSymbol

Genes (430): ABCC12, ACRV1, ACSBG2, ACTL7A, ACTL7B, ACTL8, ACTL9, ACTRT2, ADAD1, ADAD2, ADAM18, ADAM2, ADAM20, ADAM30, AKAP4, ANHX, ANKRD30BL, ANKRD62, ANKRD7, ANP32D, ASB17, ASZ1, ATXN3L, BARHL2, BEND2, BOD1L2, BOLL, BPIFA3, BRDT, BTBD18, BTG4, C10orf120, C10orf53, C10orf62, C16orf82, C16orf90, C16orf95, C18orf63, C1orf146, C1orf167, C1orf185, C20orf141, C2orf78, C3orf22, C4orf17, C4orf51, C5orf47, C7orf33, C9orf153, C9orf57, CALR3, CATSPER4, CATSPERT, CBLL2, CBY2, CCDC166, CCDC172, CCDC175, CCDC179, CCDC182, CCDC185, CCDC196, CCDC27, CCDC42, CCDC63, CCDC70, CCDC73, CCDC83, CCER1, CCNB3, CCT8L2, CDC20B, CDKL4, CETN1, CFAP92, CFAP97D1, CIMIP4, CIMIP7, CNBD1, CNBD2, COX7B2, CPHXL, CRYGC, CSNK2A2IP, CST8, CST9L, CT45A10, CT47B1, CT47C1, CT55, CTAGE1, CTCFL, CYLC1, CYLC2, DCAF4L2, DCAF8L1, DCAF8L2, DDI1, DDX4, DDX53, DEFB119, DEFB123, DKKL1, DMRTC2, DNAJB8, DNLZ, DPPA2, DRC11L, DYDC1, EBLN1, EFCAB5, EFCAB9, ELOA2, ENO4, EPPIN, EPPIN-WFDC6, EQTN, ERICH6, ERVW-1, ESX1, EXD1, FAM186A, FAM187B, FAM217A, FAM24A, FAM9A, FANCD2OS, FBXO47, FER1L5, FKBP6, FMR1NB, FOXL3, FOXN4, FOXR1, FOXR2, FSCB, FSCN3, FTMT, GAGE12H, GAGE2A, GARIN1B, GARIN3, GARIN6, GDPD4, GJA8, GJE1, GK2, GOLGA6L2, GPR156, GSC2, GSG1, H1-1, H2AC1, H2AC7, H2AP, H2BC1, H3-4, HDGFL1, HMGB4, IGBP1C, IL13, IQCF1, IQCF2, IQCF6, IQCM, IRGC, IZUMO2, KASH5, KCNU1, KCNV2, KCTD19, KIF2B, KIF4B, KRTAP20-4, KRTAP5-7, LELP1, LIN28B, LMNTD1, LOC100288966, LOC101059915, LOC122394732, LRIT1, LRRD1, LRTM3, LUZP4, LYPD4, LYZL1, LYZL2, LYZL4, LYZL6, MAGEA1, MAGEA11, MAGEA12, MAGEA4, MAGEA6, MAGEB1, MAGEB10, MAGEB3, MAGEB4, MAGEB6, MAGEC2, MEIG1, MEIOB, MEIOC, MEIOSIN, MGAT4D, MORC1, MROH2B, MS4A5, MYO15A, NAA11, NACA2, NANOS2, NKX2-4, NMS, NPAP1, NUP210L, NUTM1, ODF1, ODF4, OOSP2, OPN5, OR10A2, OR10A4, OR10A5, OR13G1, OR14A2, OR14K1, OR1C1, OR1J1, OR2B3, OR2C3, OR2D2, OR2D3, OR2J2, OR2W1, OR3A1, OR3A2, OR52B6, OR52D1, OR52E4, OR52E5, OR52E8, OR52N2, OR6A2, OR6V1, OR8B4, OR9A2, OTUD6A, P3R3URF, PAGE1, PAGE2, PAGE3, PAGE5, PAPOLB, PASD1, PATE3, PATE4, PCDHA9, PDC, PDHA2, PGBDF, PGK2, PKD2L2, PNMA6E, POM121L12, POM121L2, POTEC, POTED, POTEE, POTEF, POU4F2, POU5F2, PPP1R2C, PPP3R2, PPP4R3C, PRAME, PRDM14, PRDM7, PRDM9, PRKACG, PRM3, PRPS1L1, PRR23C, PRR30, PRSS37, PRSS38, PRSS48, PRSS58, PXT1, RAD21L1, RBM46, RBMXL2, RBMXL3, REC114, REDIC1, RFPL4B, RGPD4, RHOXF2, RNF113B, RNF148, RNF151, RNF17, RPA4, RPEL1, RTL9, SAGE1, SAXO1, SCP2D1, SEPTIN12, SEPTIN14, SHCBP1L, SIGLECL1, SLC25A2, SLC25A31, SLC25A52, SLCO6A1, SOHLH2, SPACA1, SPACA7, SPANXB1, SPANXC, SPATA16, SPATA19, SPATA22, SPATA31D1, SPATA31D3, SPATA31E1, SPATA31F1, SPATA31F3, SPDYE4, SPEM1, SPEM2, SPEM3, SPINT4, SPMAP1, SPMIP3, SPMIP9, SPO11, SPPL2C, SPZ1, SSU72L6, SSX3, STARD6, STK31, SULT6B1, SUN3, SUN5, SYCP1, TAF1L, TAS1R1, TAS2R13, TAS2R30, TAS2R39, TAS2R46, TAS2R50, TBC1D21, TCP11, TDRD15, TEDDM1, TEKTL1, TENT5D, TERB1, TEX13A, TEX13C, TEX13D, TEX19, TEX35, TEX36, TEX38, TEX44, TEX46, TEX47, TEX48, TEX50, TEX55, TFDP3, TGIF2LX, TLE7, TMCO2, TMCO5A, TMEM202, TMEM225, TMEM247, TMEM270, TMPRSS12, TNP2, TOPAZ1, TPD52L3, TPTE, TPTE2, TRIM42, TRIML1, TRIML2, TRPC5OS, TSBP1, TSGA13, TSPYL6, TTLL8, TUBA3C, TXNDC8, UBE2L5, UBE2U, UBQLN3, USP26, USP29, UTF1, VCX2, VCX3A, VCX3B, WDR87, WFDC11, WFDC3, XAGE5, XKR3, ZC3H11D, ZCCHC13, ZIM2, ZNF475, ZNF534, ZNF560, ZNF648, ZNF716, ZNF722, ZNF729, ZNF99, ZNRF4, ZPBP, ZSCAN5B, ZSWIM2
Column: 12915_2020_826_MOESM12_ESM.xlsx-spermatogonial_SC__SSEA4_KIT--GeneID; 12915_2020_826_MOESM11_ESM.xlsx-spermatogonial_SC__SSEA4_KIT--GeneID

Paper: PMC7436996 (part 1 of 4)
